Paper: PMC13692337
Gene lists read by software from the paper's tables and supplementary files (Rummagene). Names were converted to human gene symbols, whatever the organism studied; row order is not kept.

Column: v1.xml-Table_A1-Cell_Class
Genes (88): C1QA CA8 CABP5 CD68 CD74 CNGA3 CNGB1 CNGB3 DCT ELOVL4 FSCN2 GABRD GAD1 GLUL GNAO1 GNAT1 GNAT2 GNGT2 GRK1 GRM6 GSG1 GUCY2D HLA-DPA1 HLA-DQA1 HLA-DRA IMPG1 ITGAM LHX4 LHX9 NDRG2 NEFH NEFL NEFM NR2E3 NRL ONECUT1 ONECUT2 OPN1LW OPN1MW OPN1SW PAX2 PAX8 PCP2 PDC PDE6A PDE6B PDE6C PDE6G PDE6H PDPN POU4F1 POU4F2 PRKCA RBP3 RBPMS RCVRN RDH10 RGR RHO RLBP1 ROM1 RPE65 RRH SAG SAMD11 SAMD7 SLC16A8 SLC18A3 SLC24A1 SLC24A2 SLC4A7 SLC6A1 SLC6A11 SLC6A17 SLC6A9 SNCG STX1A THRB THY1 TMEM215 TMOD1 TRNP1 TRPM1 TUBB3 TULP1 TYRP1 VSX1 VSX2
